Gene lists read by software from the paper's tables and supplementary files (Rummagene). Names were converted to human gene symbols, whatever the organism studied; row order is not kept.

Genes (20): CHPT1, CPB1, CST1, CXCL13, CXCL8, DLX2, DUSP4, FMO3, GPRC5B, MYBPC1, NPY1R, NTRK2, PTX3, SEMA3C, SLC1A1, TMEM47, TMPRSS3, TSPYL5, UCHL1, ZIC1
Column: cancers-14-05327.nxml--Top_Genes_from_Personalized_Classifier_for_Each_Subtype
Caption: subtype by averaging the feature coefficient vectors belonging to patients in the same subtype. **Table 2**  Top 20 genes from each breast cancer subtype are given in the table for personalized classifier from LOOCV (PCC threshold = 0.2). The top 20 genes from Base LR are also given. Hits indicate that with that gene symbol, the number of PubMed hits occurred with the keyword metastasis/metastatic in the title/abstract of articles within the PubMed database. Genes are sorted by PubMed hitsGeneKITALBNTSPTX3DLX2PBX3HMGCS2COL4A6HOXB2SPON1TMEM47ANK3MYO6ZDHHC11CRISP2QDPRMNDAGSTT2MREGC3orf14

Genes (20): AGR2, ALB, AZGP1, CDH1, CPB1, CST1, CYP4B1, DDIT4, DHRS2, HLA-DQB1, HMGCS2, MMP1, OLFM4, SCGB1D2, TCN1, TFAP2B, TFF1, TFF3, TSPYL5, VGLL1
Column: cancers-14-05327.nxml--Unnamed_2

Genes (20): AGR2, ALB, CPB1, DDIT4, GJA1, GRIA2, HLA-DQB1, HOPX, HOXC10, MSMB, MYBPC1, NPY1R, OLFM4, SCGB1D2, SCGB2A1, SLC1A1, TCN1, TFAP2B, TMPRSS3, TSPYL5
Column: cancers-14-05327.nxml--Unnamed_4

Genes (20): AGR2, ALB, CPB1, CSN3, CST1, DDIT4, DHRS2, DUSP4, GJA1, HLA-DQB1, HMGCS2, KRT15, MMP1, NPY1R, PGGHG, SCGB1D2, SLC1A1, TFAP2B, TFF1, TSPYL5
Column: cancers-14-05327.nxml--Unnamed_6

Genes (20): AGR2, ALB, CD24, CLCA2, CPB1, DDIT4, ESR1, GJA1, GRIA2, HMGCS2, KRT7, MMP1, OLFM4, PDZK1, SCGB2A1, STC1, TCN1, TFAP2B, UGT2B28, UGT2B4
Column: cancers-14-05327.nxml--Unnamed_8

Genes (20): ALB, ANK3, CEP15, COL4A6, CRISP2, DLX2, GSTT2, HMGCS2, HOXB2, KIT, MNDA, MREG, MYO6, NTS, PBX3, PTX3, QDPR, SPON1, TMEM47, ZDHHC11
Column: cancers-14-05327.nxml--Unnamed_10

Paper: PMC9658757
